Paper: PMC5945826 (part 1 of 3)
Source: Rummagene, which extracts columns of genes from supplementary tables. Genes are given as human symbols even where the study used another organism, and not in the table's order.

Column: 41419_2018_616_MOESM1_ESM.xlsx-predicted_by_all_4_databases-354_common_elements_in_DIANA_TargetScan_miRDB_and_miRWalk
Caption: miRWalk were employed to identify potential miR-3662 target genes (Fig. 5a and Supplementary Table **1**)  Supplementary Table 1
Genes (354): ABCA10, ABCC5, ABCD2, ABHD13, ACSL3, ADAM22, ADCY7, AFF2, AFF4, AKAP13, AKAP6, AMOT, ANK3, ANKRD10, ANKRD12, ANKRD17, ARHGAP20, ARHGAP5, ARID1B, ASH1L, ASXL1, ATP6V1A, ATP8A1, ATP8B2, ATRX, BAALC, BAZ2A, BEND4, BICD1, BMPER, C2CD4A, C5orf24, CACUL1, CAPN6, CBFA2T2, CCDC122, CCNY, CD164, CDC42EP3, CDC42SE2, CDH11, CDKL2, CELF3, CEP41, CFLAR, CHAMP1, CHIC1, CHMP1B, CHST15, CLDND1, CNOT1, CNOT6, CNTN1, COBLL1, COL19A1, CREBRF, CREBZF, CTDSPL2, CXXC4, CYBRD1, CYLD, DCAF10, DCAF5, DCUN1D3, DDX6, DICER1, DPY19L1, DSC3, EEF2K, EFCAB7, ELAPOR2, ELK4, EMSY, EOMES, EPB41, EPHA5, ERBIN, ERMP1, EVI5, EXPH5, F2R, F2RL2, FAM110C, FAM120A, FAM81A, FAT2, FAT4, FBN2, FGD6, FKTN, FOXN3, FOXO3, FREM1, FRG2, FUBP3, FZD3, FZD7, GABPA, GABRB3, GABRG1, GCFC2, GCN1, GCNT1, GEN1, GHR, GNG4, GNPNAT1, GPR18, GRIA2, GRIP1, GTF2A1, GTPBP10, GUCY1A1, HDX, HEATR5A, HIF1A, HIPK1, HIPK3, HMG20A, HNRNPA0, HNRNPK, HNRNPR, HSPH1, HTR2C, IGF1, ILDR2, ITPR1, KDM6A, KDM6B, KIAA0408, KIF1B, KIF26A, KLHL20, KLHL28, KMT2A, KPNA1, LCLAT1, LCORL, LGALS8, LMLN, LOX, LRRC8B, LRRTM3, LYPLA1, MACROD2, MAML2, MAP3K2, MBNL3, MCCC2, MDFIC, MFAP3, MFSD6, MGAT2, MICAL2, MID1, MMRN1, MOB1B, MON2, MTX3, NAA30, NAPEPLD, NBEAL1, NCAM2, NEK9, NFIB, NFYC, NHLRC2, NHS, NOVA1, NR2C1, NR2F2, NRG2, NRXN1, NSD2, NTRK2, NUDT12, OSBPL8, OSGIN2, PAFAH1B2, PAG1, PAX6, PBX1, PCDH18, PCDH7, PCDHA9, PCDHAC2, PCNX1, PCSK2, PHACTR2, PHF20, PHF21A, PHKA1, PIAS2, PIK3C2A, PIKFYVE, PKIA, PKIB, PLCL1, PLCXD1, PLCXD3, PLEKHA1, PLEKHG1, PPEF2, PPM1L, PPP1R3B, PPP6R3, PRAMEF1, PRDX3, PRKCE, PRKDC, PRLR, PRRC1, PSD3, PSME3, PTAR1, PTGER3, PTPN11, PTPN4, PTPRD, PTPRS, PURB, PYGO1, R3HDM2, RAB10, RABL3, RAD1, RAI14, RANBP3L, RAP2B, RASSF8, RBFOX1, RBM48, RBMS3, RBPJ, RCAN3, REEP3, RFK, RHBDD1, RIF1, RIMS1, RLIM, RNF111, RNF144A, RNF169, RNF170, RNF38, ROBO1, RTKN2, S1PR1, SAMD4B, SAXO2, SCN1A, SEC14L2, SEC62, SEL1L, SELENOI, SEMA3A, SENP7, SGCD, SGIP1, SGMS2, SH3PXD2A, SH3TC2, SHISA9, SIKE1, SLAIN2, SLC16A7, SLC25A13, SLC25A25, SLC2A10, SLC30A7, SLC39A10, SLC44A1, SLC4A7, SLC7A14, SMAD2, SMIM15, SORT1, SOX5, SPIN1, SPTY2D1, SRD5A1, SRGAP2, SRGAP3, SSR1, SSR3, ST8SIA3, STEAP2, STK24, STON2, STXBP5, SUPT4H1, SYNPO2, TAB3, TASOR, TASOR2, TBC1D23, TCF20, TEAD1, TENM3, TENT4B, TET1, TET2, TFEC, THAP2, THSD7A, TJP1, TMEM237, TMEM245, TMF1, TMOD2, TMX3, TRAF3, TRIM33, TRIM59, TSPAN2, UBE2QL1, UBE2W, UBE4A, UBR1, UBR3, UGT1A6, UGT1A9, UNC80, USP44, UTRN, VEZF1, VGLL3, VKORC1L1, VPS13A, WDR26, WDR70, WIPF2, XIAP, YAP1, YIPF6, YTHDC2, ZBTB10, ZBTB20, ZBTB24, ZDHHC17, ZDHHC21, ZEB2, ZFHX4, ZFX, ZMYM4, ZNF236, ZNF367, ZNF451, ZNF518B, ZNF550, ZNF649, ZNF654, ZNF831

Column: 41419_2018_616_MOESM1_ESM.xlsx-predicted_by_3_databases-941_common_elements_in_DIANA_TargetScan_and_miRDB
Caption: miRWalk were employed to identify potential miR-3662 target genes (Fig. 5a and Supplementary Table **1**)  Supplementary Table 1
Genes (939): A1CF, ABCA1, ABCA12, ABCG1, ABI3BP, ACADSB, ACSL4, ACSS1, ACTR2, ACTR3B, ACVR1C, ADAMDEC1, ADAMTS18, ADGRG2, ADK, ADNP, AGBL2, AGFG1, AGL, AGO4, AGPAT5, AHCYL1, AK4, AKAP11, AMD1, AMPD3, ANGPTL1, ANKLE2, ANKRD13C, ANKRD28, ANKRD49, ANO6, AP1AR, APLN, APOLD1, APPBP2, APPL1, AQP4, ARFGEF3, ARHGAP12, ARHGEF12, ARHGEF26, ARID2, ARID4A, ARK2N, ARL15, ARL5B, ARL8A, ARMCX3, ARPP21, ART3, ASB5, ASB7, ASB8, ASTN2, ATAD2B, ATE1, ATF1, ATF6, ATG10, ATG12, ATP11C, ATP1B1, ATP2B4, ATP8B1, ATRNL1, B3GALT2, B4GALT5, B4GALT6, BAAT, BACH2, BANK1, BAZ2B, BBX, BCAT1, BCL10, BCL2L2, BCL6, BMX, BPNT2, BRD3, BRWD3, BTBD3, BTF3L4, BZW1, C11orf58, C11orf87, C18orf54, C1D, C1orf21, C1orf52, C21orf91, C6orf62, C8orf34, CAB39, CAB39L, CABLES1, CADM2, CALCRL, CAP2, CAPRIN2, CAPZA2, CARD8, CAV2, CBFB, CBL, CBLL1, CC2D1B, CCDC126, CCDC170, CCDC62, CCDC88A, CCL16, CCNC, CCSER2, CD109, CD1E, CD93, CDC40, CDC42BPA, CDC50A, CDC6, CDK13, CDK17, CDK19, CELF1, CELF2, CENPK, CEP120, CEP170, CEP350, CEP43, CEP68, CEP97, CERS6, CERT1, CFHR2, CGGBP1, CHD6, CHMP3, CILK1, CITED2, CLDN10, CLOCK, CLSTN1, CMIP, CMKLR2, CNOT3, CNOT6L, CNTD1, CNTN3, CNTN4, COLEC12, COLGALT1, CPE, CPEB3, CPEB4, CPNE3, CPSF4, CPSF6, CR2, CREB1, CREB5, CRIM1, CRIPT, CRISPLD1, CRK, CRLF3, CRTC3, CSNK1G3, CSTF2, CTAGE1, CTHRC1, CTTNBP2NL, CUL1, CUL2, CWF19L2, CYBB, CYRIB, CYTIP, DAAM1, DBT, DCAF12, DCDC2, DCK, DCP1A, DCUN1D2, DDHD1, DDX19A, DDX20, DEPTOR, DERL1, DESI2, DHTKD1, DMAC2L, DNAJA2, DNAJB14, DNAJC3, DNAJC6, DOCK7, DPP10, DPYS, DSC2, DSE, DSTYK, DTL, DTX3L, DYNC1LI2, DZIP3, EBF2, EBF3, EDEM3, EDIL3, EFNB1, EFR3A, EI24, EIF4E, EIF5A2, ELAVL1, ELMOD2, EMB, EML5, ENAM, ENDOD1, ENPEP, ENPP5, ENPP6, EP400, EPHA3, EPM2AIP1, EPS15, ERLEC1, ERLIN2, ESYT2, ETNK1, ETS1, EXOC5, EYA1, FAM117B, FAM120B, FAM13C, FAM168A, FAM199X, FAM91A1, FAR1, FARP1, FAXC, FBLN2, FBXO11, FBXO32, FBXO38, FBXO43, FCHSD2, FEM1C, FERMT2, FGF12, FGF14, FGF7, FHIP2A, FJX1, FKBP14, FKBP1A, FKBP5, FMR1, FOXA1, FOXN2, FOXO1, FRG2C, FRK, FSD1L, FYRD1, FYTTD1, FZD4, GABRB2, GABRP, GADL1, GALNT13, GAN, GAP43, GDAP2, GDPD1, GFOD1, GFPT1, GLS, GM2A, GMNC, GNA13, GNG10, GNPDA2, GOLT1B, GPC6, GPCPD1, GPD1L, GPD2, GPHRB, GPM6A, GPM6B, GPR34, GPR88, GREM2, GRID1, GRIN3A, GRSF1, GSK3B, GSPT1, GSPT2, GTF2E1, GUF1, GULP1, GXYLT1, GYS2, HAPLN1, HAPSTR1, HDAC1, HDAC2, HDAC9, HEATR5B, HECA, HECW2, HEXIM1, HEY1, HFM1, HHIP, HK2, HMCN1, HNF4G, HNRNPLL, HNRNPU, HP1BP3, HRH4, HS2ST1, HS3ST5, HS6ST2, HYCC2, ID4, IFI44L, IFIT1, IFRD1, IGDCC4, IGF2R, IKBKB, IKZF2, IKZF5, IL1A, IL1RAP, IL22, IMPACT, INO80D, INPP4A, INSYN2A, INTS6, INTS6L, IPCEF1, IPMK, IQGAP1, IQGAP3, ITGA1, ITGAV, ITPRIPL2, ITSN2, JAKMIP2, JAM2, JAZF1, JCAD, JPH1, KALRN, KANK2, KAT6A, KBTBD11, KBTBD8, KCNA1, KCNAB1, KCNJ3, KCNK1, KCNK13, KCNQ5, KCNT2, KCTD12, KDM5B, KL, KLF3, KLF5, KLHL23, KLHL24, KLHL4, KLHL42, KMT2E, KPNA4, KRTAP4-8, KRTAP4-9, LANCL1, LATS1, LCOR, LCP2, LDLRAD3, LEF1, LGR4, LGSN, LHFPL3, LHFPL6, LHX2, LHX8, LIMA1, LIN28A, LIN54, LIN7C, LITAF, LIX1, LNX2, LPCAT1, LPCAT2, LRATD1, LRP12, LRRC8C, LRRFIP1, LSAMP, LSM14A, LTBP1, LUZP2, LYSMD3, LYVE1, LZTS1, MACO1, MAN1A1, MANEA, MAP1B, MAP2K1, MAP4K3, MAPK6, MAPK8, MAPRE2, MARK1, MBLAC2, MBNL1, MBTPS2, MCC, MED1, MED14, MEGF9, MEIS2, MEX3B, MFAP3L, MGAT3, MIB1, MIER1, MIER3, MINK1, MKX, MLEC, MLLT3, MMP16, MOB4, MPV17L, MSANTD2, MSANTD3-TMEFF1, MSI2, MTCL3, MTF2, MTHFD2, MTMR3, MTMR6, MTMR7, MTTP, MXD1, MYCBP, MYEF2, MYO6, MYOZ2, MYT1L, NAA25, NAALADL2, NAB1, NAGS, NANP, NAPG, NAV2, NBN, NCBP2, NCOA3, NDFIP1, NDFIP2, NDN, NDUFS1, NECAB1, NECTIN3, NEDD4, NEK7, NET1, NETO1, NETO2, NFAT5, NFYB, NIBAN1, NID1, NIPBL, NKRF, NOL4L, NONO, NPL, NPR3, NPTN, NR3C1, NR6A1, NRIP1, NRK, NRP1, NSD3, NUDT4, NUSAP1, OBI1, ODF2, OLFM3, OLR1, OR51E1, ORC4, OSBPL11, OSBPL3, OSBPL6, OSR2, OTP, OTUD4, OTUD6B, OXCT1, OXR1, OXSR1, PABIR2, PABPC4L, PABPC5, PAFAH1B1, PAH, PAK2, PCDH19, PCMTD1, PCNP, PDCL, PDE10A, PDE1C, PDE4D, PDE5A, PDE7A, PDIK1L, PDS5B, PEAK1, PELI2, PER3, PERP, PEX2, PEX7, PGAP1, PGPEP1, PHEX, PHF3, PHF6, PHYHIPL, PIGK, PIGN, PIK3C2G, PIK3R1, PIP4P2, PLAG1, PLCB1, PLEKHA2, PLEKHH2, PLOD2, PNISR, PNN, POGLUT1, POLR3G, POPDC1, POU3F2, PPARGC1B, PPDPFL, PPM1A, PPM1K, PPP1R12A, PPP1R2, PPP2CB, PPP3CA, PPP3CB, PRAMEF2, PRELID3B, PREPL, PRIM2, PRKAA1, PRKAA2, PRKAR2B, PRKCA, PRKG1, PRKN, PRP4K, PRPF39, PRPS2, PRRG1, PSMA8, PSMC2, PTGDR, PTGR3, PTGS1, PTH2R, PTPN20, PTPN9, PTPRB, PTPRF, PTPRJ, PUM1, PWWP2A, PXDNL, QRSL1, QSER1, RAB18, RAB1A, RAB21, RAB27B, RAB28, RAB39A, RAB39B, RAB4A, RAB8B, RADX, RAG1, RALA, RAP1A, RAPGEF6, RARA, RASAL2, RASEF, RASGEF1A, RASGRF2, RASSF3, RB1CC1, RBBP8, RBM12, RBM22, RBMS1, RBPMS, RC3H1, RCN2, RCOR3, REST, RETREG1, RGS7BP, RHOBTB3, RICTOR, RIMOC1, RIMS2, RIPOR2, RMND5A, RNF128, RNF144B, RNF152, RNF168, RNF2, RNF217, RNGTT, RO60, RORA, RP2, RPGRIP1L, RSBN1L, RTCA, RTF1, RUFY2, RUNDC3B, RUNX1T1, RYBP, SAMD8, SAMSN1, SAMTOR, SASS6, SBNO1, SCAI, SCLT1, SCML2, SCN11A, SCN3A, SCN3B, SCN8A, SCUBE2, SCYL2, SEC22C, SEC23A, SEC24A, SECISBP2L, SEH1L, SEMA3C, SEMA5A, SENP5, SEPHS1, SERBP1, SERPINB5, SESN3, SET, SETD7, SF3B1, SFRP1, SFRP2, SGTB, SH2D4B, SH3BP2, SH3D19, SHC4, SHE, SHISA2, SHROOM2, SHROOM4, SIRPA, SIX4, SKIL, SLAIN1, SLC12A1, SLC16A1, SLC17A8, SLC19A2, SLC1A2, SLC22A23, SLC25A16, SLC26A7, SLC30A10, SLC30A4, SLC35D4, SLC35E1, SLC35F5, SLC38A9, SLC41A2, SLC4A10, SLC5A1, SLC5A12, SLC6A15, SLC6A8, SLC7A11, SLC8A1, SLC9C2, SLCO1C1, SLCO3A1, SMARCAD1, SMC5, SMCO3, SMURF2, SNAP29, SNRNP40, SNTG1, SNX10, SNX13, SNX16, SNX18, SOX21, SOX30, SOX6, SP3, SPART, SPATA18, SPATS2L, SPCS3, SPDYE1, SPDYE3, SPIN4, SPOCK1, SPOCK3, SPRED2, SPTBN1, SREK1, SRGAP1, SRP72, SRSF1, SRSF2, SSB, SSH2, ST8SIA6, STAG1, STAG2, STAM, STK17B, STK26, STK32B, STPG2, STRIP2, STYX, SUPT20H, SUPT7L, SURF4, SYDE2, SYNCRIP, SYNDIG1, SYT1, SYT11, SYT14, TAF7L, TAFA2, TAOK1, TBC1D32, TC2N, TCEAL1, TCF7L2, TENM1, TENT2, TET3, TFDP1, TFRC, TGFBRAP1, THAP12, THAP9, THBS1, THEMIS2, THOC2, THRB, TIA1, TIAM2, TIGAR, TIMM21, TLX1, TM2D1, TMC1, TMED10, TMED5, TMEFF1, TMEM106B, TMEM135, TMEM144, TMEM182, TMEM229A, TMEM242, TMEM33, TMEM47, TMPRSS11B, TMPRSS15, TMTC1, TMTC3, TNFAIP6, TNFRSF11B, TNFRSF19, TNFSF13B, TNKS, TNRC6B, TOX, TP53INP1, TRAK2, TRIM23, TRIM35, TRIM36, TRIM43, TRIM6, TRMT10A, TRMT9B, TRPS1, TRUB1, TSHZ1, TSHZ2, TSKU, TTC14, TTLL7, TUT7, TWSG1, UBA3, UBA6, UBE2D1, UBE2D2, UBE2K, UBE2Q2, UBE2V1, UBR5, UBTD2, UGT1A1, UGT1A10, UGT1A3, UGT1A5, ULBP1, UNC5C, UNC79, UPP2, UPRT, USP15, USP30, USP31, USP45, USP53, VAPB, VASH2, VEGFC, VMA21, VPS26A, VPS36, VPS37A, VSTM2B, WASF1, WASL, WIPI2, WWTR1, XK, XPO4, XPR1, XRN1, YBX1, YIPF5, YME1L1, YOD1, ZBED4, ZBTB2, ZBTB44, ZBTB6, ZBTB7C, ZC2HC1A, ZC3H8, ZDBF2, ZDHHC15, ZDHHC2, ZDHHC5, ZEB1, ZFAND6, ZFP14, ZHX1, ZIC3, ZIC4, ZKSCAN8, ZMAT3, ZMPSTE24, ZNF107, ZNF148, ZNF227, ZNF260, ZNF275, ZNF280D, ZNF319, ZNF326, ZNF385B, ZNF43, ZNF449, ZNF507, ZNF510, ZNF527, ZNF528, ZNF619, ZNF624, ZNF680, ZNF770, ZNF800, ZNF84, ZPLD1, ZSWIM4, ZXDB

Column: 41419_2018_616_MOESM1_ESM.xlsx-predicted_by_3_databases-65_common_elements_in_TargetScan_miRDB_and_miRWalk
Caption: miRWalk were employed to identify potential miR-3662 target genes (Fig. 5a and Supplementary Table **1**)  Supplementary Table 1
Genes (65): ABCC9, ACAT1, ARHGAP42, ASPH, ASPM, ATF7IP, C3orf52, C9orf72, CD44, CLDN8, CLIC5, CNOT2, DAB2, DCC, DIPK2A, DISC1, DLG5, DYNC1H1, ERRFI1, GCOM1, GNB4, GRIK2, GRIN2A, HCFC2, HTR5A, IGSF3, IL17RD, KIF16B, KIF3B, KLF10, KLHL29, LHCGR, MAP2, MAPKAPK3, MMAA, MTUS1, NAMPT, PAPOLA, PCMTD2, PFKFB2, PLPPR4, PPP1R3A, PPTC7, PSMA1, PTPN2, RBL1, RNLS, RPS6KA6, SGK1, SIK3, SLC2A13, SLMAP, STRBP, SUDS3, TIPRL, TMEM50B, TMTC2, TOMM20, TRAPPC10, VWA2, WDR33, YWHAE, ZBTB1, ZDHHC23, ZNF197

Column: 41419_2018_616_MOESM1_ESM.xlsx-predicted_by_3_databases-8_common_elements_in_DIANA_miRDB_and_miRWalk
Caption: miRWalk were employed to identify potential miR-3662 target genes (Fig. 5a and Supplementary Table **1**)  Supplementary Table 1
Genes (5): DENND1B, KCNMA1, MAST4, PRTG, PTPRO

Column: 41419_2018_616_MOESM1_ESM.xlsx-predicted_by_3_databases-457_common_elements_in_DIANA_TargetScan_and_miRWalk
Caption: miRWalk were employed to identify potential miR-3662 target genes (Fig. 5a and Supplementary Table **1**)  Supplementary Table 1
Genes (454): ABCA13, ABCA9, ABHD2, ABI2, ACSL6, ACVR2B, ADAM10, ADAMTS3, ADI1, AHR, AIG1, ALDH1L2, ALG9, ANGPT2, ANK2, ANKH, ANKRD42, ANLN, ANOS1, ANP32E, AOX1, APAF1, AQR, ARFGEF2, ARHGAP26, ARHGAP28, ARHGEF28, ARHGEF6, ARMC8, ASIC2, ATM, ATP2A2, ATP2C1, ATXN1, BACH1, BAG1, BCL11A, BEND2, BEND3, BNC2, BRD4, BRWD1, C17orf58, C1GALT1, C1QBP, C2orf69, C2orf72, CACNA1C, CADM1, CALN1, CCDC50, CCDC71L, CCDC73, CCNG2, CCNT1, CCNT2, CCP110, CCPG1, CDC37L1, CDC73, CDH19, CDH4, CDH6, CFAP65, CHEK1, CHN2, CHURC1, CLDN12, CLDN16, CLIP1, CLTC, CMTR2, CNKSR2, CNR1, CNTNAP3B, COL1A2, COPS2, CPD, CR1, CRB1, CSMD1, CSRNP3, CTDSPL, DCLK2, DDR2, DDX52, DENND5A, DENND6A, DGKH, DIP2B, DLG2, DMD, DNER, DPP8, DPY19L3, DR1, DST, DUSP19, E2F3, EAF1, EDNRA, EDNRB, EEIG2, EFCAB14, EHBP1, ELAVL2, ELF1, ELMOD1, EML6, EMP2, EPG5, FAM135A, FAM171B, FAT3, FBXL17, FEM1B, FGD4, FGF5, FLRT3, FLVCR1, FOXP1, FRAS1, FRMD4A, FRS2, FRYL, FSTL5, FXR1, G2E3, G6PC1, GAB1, GABRA4, GAD2, GAGE1, GALNT5, GARRE1, GAS2L3, GASK1B, GCH1, GDE1, GEM, GFRA1, GIPC2, GJA3, GLIPR1L2, GLIS3, GLRB, GLT8D2, GLUL, GNAI3, GPATCH2L, GPR180, GPRC5A, GRB10, HCCS, HCN4, HEG1, HELZ, HGSNAT, HLCS, HMGCR, HNRNPC, HOOK1, HOOK3, HOXA13, HOXA9, HSD17B4, HYCC1, ICA1L, ICMT, IDE, IDH3A, IFT56, IFT70A, IKZF1, IL1R1, IL6ST, INTS2, IPO9, IRAG1, IRAK3, ITGB8, JMJD1C, KAT6B, KATNAL1, KBTBD3, KCNH5, KCNJ13, KCTD16, KCTD5, KIAA0232, KIAA1671, KIAA1958, KICS2, KLF7, KLHL3, KRR1, KSR2, LAPTM4A, LGALSL, LGR5, LIN9, LIX1L, LMAN1, LMTK2, LPGAT1, LPIN2, LPP, LRCH3, LRGUK, LRIG3, LRP1B, LRP2BP, LRRC58, LRRC8D, MAP3K1, MAPK1IP1L, MBP, MCMDC2, MCTP2, MDM4, ME1, METTL6, METTL8, MFAP5, MFF, MFSD8, MIA3, MINDY2, MKKS, MOCS2, MS4A7, MSL2, MTDH, MTF1, MUC17, MYBL1, MYLK3, MYO5A, NABP1, NAV3, NCOA2, NDST3, NFYA, NKX3-1, NLGN4X, NPY1R, NR4A3, NUFIP2, NXPE2, NXT2, ONECUT2, OPA1, OSTM1, OTUD3, PALM2AKAP2, PAQR3, PARG, PARP8, PCDH10, PCDH20, PCDH9, PCDHA1, PCDHA10, PCDHA11, PCDHA13, PCDHA2, PCDHA3, PCDHA5, PCDHA6, PCF11, PCGF3, PCLO, PDE11A, PDE12, PDE4B, PDE6A, PDE7B, PDIA3, PDK1, PDLIM5, PDPK1, PELI1, PGR, PHIP, PIK3CB, PIP4K2A, PLAGL1, PLEKHG4B, PLEKHH1, PLSCR4, PLXDC2, PLXNC1, PMP2, PNPLA4, POC1B, POFUT2, POLR1F, POU2F1, PPARGC1A, PPP1R12B, PPP3R2, PRICKLE2, PRKD3, PROX1, PRR5L, PRSS12, PRXL2C, PSMA5, PSME4, PSMF1, PTBP3, PTGER2, PTPN1, PTPN14, PTPRG, QKI, RAB30, RAB3B, RAB3GAP2, RABGAP1L, RALGAPA1, RASGRP1, RBAK, RBBP5, RBM12B, RBM33, RFX3, RFX7, RNF150, RNF180, RNF213, RNF214, RNF7, RNMT, RSPO3, RUNX1, RYR2, S100A7A, SATB2, SENP1, SESTD1, SEZ6L, SFMBT1, SH3KBP1, SHISA6, SIGLEC1, SIPA1L1, SLC15A5, SLC22A15, SLC25A53, SLC28A2, SLC33A1, SLC35B4, SLC35G3, SLC38A1, SLC5A3, SLC6A1, SLC6A6, SLC9A4, SLF1, SLK, SNTB2, SNX1, SNX24, SNX29, SOCS4, SORBS2, SPATA17, SPG11, SPOPL, SRCAP, SRSF10, STAMBP, STC1, SUCO, SUZ12, SV2C, TANC1, TANC2, TARDBP, TBL1XR1, TBX19, TBX2, TCHP, TDRD6, TICAM2, TLCD4, TLR8, TM4SF20, TMED7-TICAM2, TMEM165, TMEM178B, TMEM196, TMEM267, TMEM64, TMX1, TNFSF15, TNPO1, TNR, TP63, TPBG, TPD52, TRIM2, TRIP12, TVP23A, UBE2D3, UBE2J1, UBN2, UBQLN2, UBXN2B, UGT2A2, UHMK1, UNC5D, USP46, USP9X, VAPA, VCAN, VIT, VPS53, WDFY3, WDR36, WIPF1, WNK3, WNT16, WWC2, XKR6, XKR9, YES1, ZBTB37, ZBTB8A, ZC3H12C, ZCCHC14, ZFHX3, ZFPM2, ZKSCAN1, ZKSCAN2, ZMYM1, ZNF25, ZNF250, ZNF277, ZNF280C, ZNF37A, ZNF41, ZNF425, ZNF462, ZNF516, ZNF681, ZNF704, ZNF706, ZNF709, ZNF716, ZNF736, ZNF780B, ZRANB3

Column: 41419_2018_616_MOESM1_ESM.xlsx-predicted_by_2_databases-1821_common_elements_in_DIANA_and_TargetScan
Caption: miRWalk were employed to identify potential miR-3662 target genes (Fig. 5a and Supplementary Table **1**)  Supplementary Table 1
Genes (1764): AAK1, ABCB10, ABCD3, ABHD18, ABL1, ABRAXAS1, ABT1, ACADL, ACBD5, ACER3, ACOX1, ACRV1, ACTR6, ACVR1, ADAM12, ADAM23, ADAM28, ADAMTS5, ADAMTSL1, ADAT2, ADCY9, ADD2, ADGRG6, ADGRL2, ADGRL3, ADGRL4, ADH1B, ADH6, AFAP1, AFF3, AFG1L, AGGF1, AGK, AGO1, AGO3, AGPS, AHNAK, AJUBA, AKAP10, AKAP19, AKAP5, AKAP7, AKIRIN1, AKR1C2, AKR1C3, AKTIP, ALDH3A2, ALDH5A1, ALDH6A1, ALG10, ALG11, ALG14, ALG6, AMBRA1, AMDHD1, AMER1, AMER2, AMMECR1, AMMECR1L, AMOTL1, ANGEL2, ANKRD26, ANKRD29, ANKRD46, ANKRD50, ANKRD6, ANKRD62, ANKS1B, ANO1, ANO5, ANP32B, ANXA1, ANXA11, AP1S2, AP3B1, AP3M2, AP4E1, AP5M1, APH1A, APH1B, APOBEC4, APP, AR, ARB2A, ARFGEF1, ARFIP1, ARG1, ARGLU1, ARHGAP17, ARHGAP29, ARHGEF35, ARHGEF38, ARID3A, ARID5B, ARIH1, ARK2C, ARL1, ARL10, ARL13B, ARL14EP, ARL14EPL, ARL3, ARL5A, ARL6IP1, ARL6IP5, ARL8B, ARL9, ARMC1, ARMH4, ARPP19, ARRDC3, ARRDC4, ARSG, ARSJ, ASB15, ASCL4, ASF1A, ASPA, ASXL2, ASXL3, ATAD1, ATAD2, ATF2, ATF3, ATG14, ATG2B, ATG5, ATL3, ATP10D, ATP11B, ATP13A3, ATP2B1, ATP5F1E, ATP6V0E1, ATP6V1C1, ATP6V1C2, ATP7A, ATP8B4, ATRN, ATXN3, ATXN7, AXIN2, AZI2, B3GALT1, B3GNT2, B4GALT4, BACE2, BAG2, BAG4, BARD1, BCAS1, BCL2, BCLAF1, BCLAF3, BCOR, BICRAL, BIRC6, BLTP3B, BMAL2, BMERB1, BMP2K, BMP3, BMP5, BMPR1A, BMPR1B, BMPR2, BNIP3L, BOLL, BRD1, BRI3BP, BRK1, BRMS1L, BTAF1, BTBD7, BTC, BTG1, BTLA, BUB3, C14orf132, C16orf46, C18orf63, C1QL3, C1QTNF9, C1orf198, C22orf42, C2orf80, C3orf38, C4orf33, C4orf36, C6orf120, C7, C8A, C8orf44-SGK3, CACNA1E, CACNA2D1, CACNB4, CALCB, CALCOCO1, CALHM5, CAMK2D, CAMK2N1, CAMK4, CAMKK2, CAMSAP2, CAND1, CAPZA1, CASK, CASP8, CASZ1, CAT, CAV1, CBLN4, CBR4, CBX1, CBX4, CBX5, CBX6, CCDC125, CCDC127, CCDC141, CCDC144A, CCDC160, CCDC178, CCDC30, CCDC38, CCDC47, CCDC77, CCDC83, CCDC90B, CCER1, CCL18, CCNH, CCNI, CCNYL1, CCR3, CCR6, CCSER1, CD200R1, CD226, CD28, CD2AP, CD302, CD38, CD3G, CD47, CD48, CD55, CD5L, CD70, CDC27, CDC42SE1, CDC7, CDCA4, CDH26, CDH7, CDH8, CDK12, CDK14, CDK5R1, CDK6, CDK8, CDKN2A, CDY2A, CDY2B, CEMIP, CEMIP2, CENPE, CENPP, CEP128, CEP57L1, CEP78, CFAP221, CFAP263, CFAP300, CFAP44, CFHR4, CFL2, CHCHD1, CHD9, CHDH, CHM, CHMP4B, CHRM3, CHRNA7, CHST9, CHUK, CIT, CLCN4, CLCN5, CLDN11, CLDN18, CLEC1A, CLEC2D, CLEC4D, CLEC4E, CLEC6A, CLIC4, CLINT1, CLIP4, CLMN, CLN8, CLP1, CLPX, CLVS2, CLXN, CLYBL, CMC1, CMTM6, CNBP, CNDP1, CNIH1, CNIH4, CNKSR3, CNN3, CNNM2, CNPY1, CNR2, CNTLN, CNTN5, COL12A1, COL21A1, COL28A1, COL4A4, COL6A6, COL8A1, COL9A1, COPS8, COX16, CPEB2, CPED1, CPM, CSDE1, CSF2RA, CSF2RB, CSGALNACT1, CSNK1A1, CSNK1D, CSNK2A1, CSTF2T, CSTF3, CTAGE15, CTAGE4, CTAGE6, CTAGE8, CTBS, CTCF, CTH, CTNNA3, CTSE, CTSV, CUL3, CUL4A, CXCL17, CYB5D1, CYB5R4, CYFIP1, CYP19A1, CYP2U1, CYYR1, DAB1, DACH1, DACH2, DAZ1, DAZ2, DAZ3, DAZ4, DAZL, DCAF13, DCAF17, DCAF7, DCAF8L1, DCBLD1, DCHS2, DCLK1, DCLK3, DCLRE1B, DCP2, DCUN1D1, DCUN1D4, DCX, DDHD2, DDI2, DDX17, DDX18, DDX21, DDX46, DEFB132, DENND11, DFFB, DGKI, DHRSX, DHX36, DIAPH2, DIRAS2, DIS3, DLC1, DLG1, DLGAP1, DLL3, DLX2, DMAC1, DMP1, DMRT2, DMRTA1, DMXL1, DNAJC10, DNAJC14, DNAJC21, DNAL1, DOCK4, DOK6, DONSON, DORIP1, DOT1L, DPH3, DPY19L2, DPY19L4, DPYD, DRAM2, DRC5, DRP2, DSEL, DSG3, DTD2, DTHD1, DTNA, DTWD1, DTWD2, DUSP14, DUSP4, DYNC1LI1, DYNLT5, DYRK1A, DYRK2, DZIP1, EBF1, ECT2, EDA2R, EDEM1, EEA1, EFCAB10, EFNA5, EIF2A, EIF2AK2, EIF3A, EIF3M, EIF4E3, EIF4EBP2, EIF5, ELAVL4, ELF2, ELK3, ELOVL4, ELOVL5, ELOVL7, ELP2, EMCN, EN2, ENAH, ENPP1, ENTPD1, ENTPD4, EOGT, EPB41L1, EPHA4, EPHA7, EPHB4, EPS8, EPSTI1, ERBB4, ERC1, ERC2, ERCC4, EREG, ERO1A, ERO1B, ESCO1, ESCO2, ETV1, EVX2, EXD1, EXOC6B, EXOC8, EXOSC3, F13A1, F8A2, F8A3, FAABTP, FAM114A1, FAM133A, FAM13B, FAM161A, FAM161B, FAM204A, FAM216B, FAM217B, FAM229A, FAM241A, FAM47A, FAM47C, FAM53C, FAM76B, FAM8A1, FAM9C, FANCF, FANCM, FASTKD2, FBLN5, FBXL12, FBXL16, FBXL3, FBXL4, FBXO30, FBXO42, FBXO48, FBXO9, FBXW11, FBXW2, FCHO2, FCN3, FCRL1, FCRL5, FER, FEZF1, FGF16, FGF2, FGF9, FIGN, FIP1L1, FITM2, FKBP1C, FKBP4, FLG2, FMN1, FNBP1L, FNDC3A, FNDC3B, FOXD3, FOXP2, FOXR2, FPGT, FPGT-TNNI3K, FRA10AC1, FRG2B, FRMD4B, FRMD5, FRMD7, FRMPD3, FRRS1L, FSD2, FSHB, FSTL4, FTO, FUT4, FUT9, FYN, FZD5, G3BP1, G3BP2, GAB3, GABPB2, GALNT1, GALNT12, GALNT4, GALNT7, GAPVD1, GAREM1, GATA6, GATAD2B, GBE1, GBP4, GBP6, GBP7, GCLC, GCLM, GDA, GDF6, GDNF, GFM2, GGA3, GGCX, GIGYF2, GIMAP1, GIMAP2, GIMAP6, GINS4, GJD2, GJE1, GK5, GLI3, GLIPR1L1, GLO1, GLRA3, GLT1D1, GMCL1, GMEB1, GMFB, GNAQ, GNB5, GNG2, GNPDA1, GOLGA6L4, GOLGA8A, GOLGA8B, GOLGA8F, GOLGA8G, GOLIM4, GOLPH3L, GOPC, GOSR2, GPALPP1, GPAM, GPATCH2, GPBP1, GPI, GPR107, GPR135, GPR137C, GPR158, GPR176, GPR27, GPR31, GPR37L1, GPR63, GPRASP3, GPRIN3, GPX8, GREB1, GRIA3, GRIN2B, GRK5, GRK7, GRM5, GRPEL2, GSE1, GSKIP, GSR, GSTA2, GSTCD, GSTM2, GSTT1, GTF2A2, GTF2H3, GTF2H5, GTF3C3, GUCY1A2, GUCY1B1, GZF1, H1-0, H2AZ2, H2BC21, H3-3B, H4C8, HACD2, HACD4, HADH, HAUS3, HBS1L, HCAR1, HDGFL3, HDIP1, HEATR3, HECTD2, HEPHL1, HERC4, HESX1, HFE, HGF, HIC1, HLA-DRA, HLF, HMGA2, HMGB1, HMGB3, HMGN1, HMGN5, HNRNPA2B1, HNRNPA3, HNRNPF, HORMAD1, HOXA1, HOXB3, HOXC4, HOXD8, HPCAL4, HPGD, HPS3, HRK, HS3ST1, HSF2BP, HSPA14, HSPA4L, HSPE1-MOB4, HTR2A, IARS1, ICA1, ICE1, ICE2, IFIT3, IFT38, IGDCC3, IGF1R, IGF2BP1, IGFBP5, IGSF11, IKBIP, IL13RA1, IL15, IL2RA, IL2RB, IL33, IL36G, IMPG1, IMPG2, ING3, INPP4B, INSIG1, INTU, IP6K2, IPO7, IPO8, IQCJ-SCHIP1, IQCK, IQUB, IREB2, IRF8, IRS1, ISCA2, ISOC1, ISX, ITFG1, ITGA2, ITGA6, ITGB5, ITK, ITM2A, ITM2B, ITPKB, ITSN1, IYD, JMY, KBTBD7, KCNA6, KCNA7, KCNG3, KCNJ16, KCNJ2, KCNJ6, KCNK12, KCNMB4, KCNV1, KCTD21, KCTD3, KCTD4, KCTD8, KDM3A, KDM5C, KDR, KDSR, KIAA0586, KIAA1210, KIAA1549, KIF15, KIF26B, KIF2A, KIN, KLF12, KLHDC10, KLHL1, KLHL15, KLHL6, KLHL7, KLRC1, KLRC2, KMO, KMT5B, KNG1, KPNA5, KRABD1, KRCC1, KRTAP9-7, KTN1, KYAT3, LAMP2, LANCL2, LANCL3, LARP4B, LBR, LCOR, LDLRAD4, LEMD3, LEPROT, LEPROTL1, LHFPL1, LHFPL2, LHX9, LIFR, LILRB2, LIMS1, LIN7A, LIPA, LMBR1, LMBRD2, LNPEP, LONP2, LONRF2, LOXL3, LPAR1, LPL, LPXN, LRCH1, LRIG2, LRIT2, LRPPRC, LRRC19, LRRC40, LRRC59, LRRK2, LRRN3, LRRTM2, LRRTM4, LSM3, LSM5, LSM6, LSMEM1, LUC7L3, LUM, LY75, LYPD6, LYRM7, LZTFL1, M1AP, MACC1, MACF1, MAD2L1, MAF, MAGEB18, MAGI1, MALSU1, MAMLD1, MAN1A2, MAP1LC3C, MAP3K13, MAP3K20, MAP3K7, MAP3K8, MAP4K5, MAP7, MAPDA, MAPK1, MAPRE1, MARCKS, MARVELD2, MAT2B, MATR3, MB21D2, MBD5, MBNL2, MBOAT2, MBTD1, MCM10, MCM4, MCM9, MCMBP, MDN1, MEAF6, MECOM, MED12L, MED13, MED13L, MED21, MED28, MED7, MEF2C, MEI4, MESD, METAP1, METRNL, METTL4, MEX3C, MGA, MGAT4A, MIA2, MICOS10, MICU3, MINAR1, MINAR2, MINPP1, MIPOL1, MKLN1, MLANA, MLF1, MLIP, MLLT11, MLXIP, MMP13, MMP24, MMS22L, MN1, MNAT1, MOB3B, MOCS3, MOK, MORC3, MOSMO, MOSPD2, MOSPD3, MPLKIP, MPPED1, MPRIP, MPZL2, MR1, MRO, MRPL15, MRPL42, MRPL50, MRPS10, MRPS35, MRTFB, MSI1, MSR1, MSRB3, MSTN, MTAP, MTCP1, MTMR9, MTNAP1, MTPN, MTR, MXI1, MYCBP2, MYCT1, MYH10, MYL12A, MYNN, MYO1B, MYO5B, MYO9A, MYOCD, MYSM1, MZT1, N4BP2, N4BP2L1, NAA38, NALF1, NANOS1, NAP1L1, NAP1L2, NAP1L5, NAPB, NAT2, NAV1, NBEA, NBPF12, NBPF15, NBPF20, NBPF3, NCAN, NCEH1, NCKAP1, NCOA7, NDNF, NDP, NDUFA5, NDUFA9, NDUFAF4, NDUFAF5, NEBL, NEDD4L, NEGR1, NEK6, NEMF, NEO1, NEUROD4, NFATC2IP, NFIA, NFKB1, NIP7, NIPA1, NIPA2, NIPAL1, NIPSNAP3B, NKAIN2, NKAIN3, NLK, NMD3, NME9, NMNAT2, NNT, NOL11, NOL4, NOM1, NOTCH2, NPAS3, NPFFR1, NPIPA5, NPIPA7, NPY2R, NQO1, NR1D2, NR2F1, NRXN3, NSUN3, NT5DC1, NTM, NTPCR, NUCKS1, NUDCD2, NUDCD3, NUDT11, NUDT21, NUDT3, NUDT9, NUP155, NUP42, NUP58, NUS1, NUTM2D, NVL, OCLN, OGA, OGFRL1, OLFML2A, OPCML, OPHN1, OPN3, OR11A1, OR12D3, OR2B3, ORC2, OSBP, OSBPL10, OSMR, OSTN, OTULIN, OVOL2, P2RY13, PA2G4, PABPC1L2A, PABPC1L2B, PAIP2B, PAK3, PANK3, PAPOLB, PAPOLG, PAPPA2, PARD3, PARD6B, PARD6G, PARP14, PARP15, PARP16, PARVA, PAWR, PBRM1, PCDH11X, PCDH11Y, PCDH17, PCDHA12, PCDHA4, PCDHA7, PCDHA8, PCDHAC1, PCDHB10, PCDHB12, PCDHB3, PCGF5, PCP4L1, PCTP, PCYT1A, PDCD10, PDCD4, PDCD6IP, PDCD7, PDE3A, PDE6C, PDE8B, PDGFD, PDGFRA, PDIA6, PDILT, PDK4, PDS5A, PDSS1, PDZD2, PEDS1-UBE2V1, PEG10, PEX13, PEX26, PEX5L, PFKM, PGAP4, PGBD2, PGM2L1, PHC3, PHETA1, PHF20L1, PHLDA1, PHTF2, PICALM, PIEZO2, PIK3C2B, PIK3C3, PIK3CA, PITPNC1, PJA2, PKNOX1, PKNOX2, PLA1A, PLA2R1, PLAA, PLAC8, PLCE1, PLCH1, PLD5, PLEKHA3, PLEKHB2, PLP1, PLPPR1, PLRG1, PM20D2, PNPLA8, POC1B-GALNT4, POLH, POLK, POLR2G, POLR3F, POLR3K, PON1, POU1F1, POU2AF2, POU3F3, POU4F1, POU5F1B, POU6F1, POU6F2, PPARA, PPIG, PPIL1, PPIL4, PPIP5K2, PPM1H, PPP1CC, PPP1R15B, PPP1R3E, PPP1R8, PPP1R9A, PPP2R2A, PPP2R3A, PPP2R5C, PPP2R5E, PPP4R2, PPP4R4, PPP6C, PRCP, PRDM5, PREX2, PRKCB, PRKCI, PRMT3, PRND, PROK2, PROSER2, PRPF38B, PRPF40A, PRR16, PRR27, PRRG4, PRY, PRY2, PSEN1, PSPC1, PTBP2, PTCHD1, PTEN, PTMA, PTPDC1, PTPN20, PUM2, PUS10, PUS7L, PXYLP1, QTMAN, RAB11A, RAB12, RAB14, RAB22A, RAB23, RAB29, RAB31, RAB3C, RAB5A, RAB7A, RAB9B, RABEP1, RAI2, RALGAPB, RALGPS1, RAMAC, RANBP9, RAP1B, RAP2C, RAPGEF5, RAPH1, RASA2, RASSF2, RASSF6, RBFOX2, RBM11, RBM17, RBM18, RBM19, RBM24, RBM26, RBM28, RBM3, RBM43, RBM44, RBM7, RBMXL2, RCC2, RCHY1, RCN1, RCOR1, RDH10, RDH11, RDX, REEP1, REL, REPS2, REV3L, RFT1, RFTN2, RGPD2, RGS17, RGS4, RHOU, RIC8B, RIGI, RIMKLA, RIOK2, RIOK3, RNASEH2B, RNF115, RNF138, RNF14, RNF19A, RNF212, RNF212B, RNF24, RNF32, RNF44, ROR1, RP1, RPA3, RPAP2, RPGR, RPL15, RPL4, RPP14, RPP30, RPRD1A, RPS29, RPS6KA2, RRAGD, RRM2B, RS1, RSF1, RSL24D1, RSPH3, RSRC1, RTL8B, RTTN, RUFY1, RUNX2, RWDD4, RXYLT1, SAMD12, SAR1B, SAV1, SCAMP1, SCARB2, SCCPDH, SCIMP, SCLY, SCOC, SCRG1, SCRN3, SCYL3, SDC2, SDE2, SEC23B, SEC23IP, SEC63, SEM1, SEMA3E, SEMA6D, SEMG1, SEMG2, SENP6, SEPSECS, SERF1A, SERF1B, SERPINA5, SERPINB1, SERPINB8, SERPINE3, SERTAD2, SERTAD4, SETD1B, SETD3, SETD6, SETDB2, SF3A1, SFPQ, SFT2D2, SGK3, SH2D1B, SH3BGRL2, SH3GLB1, SHISA5, SHQ1, SIK2, SIMC1, SINHCAF, SIPA1L3, SIRT5, SIX3, SKA2, SKAP2, SLA2, SLC10A7, SLC13A1, SLC14A1, SLC15A2, SLC16A10, SLC16A6, SLC17A6, SLC1A1, SLC1A3, SLC24A2, SLC25A24, SLC25A27, SLC25A30, SLC25A36, SLC25A37, SLC25A40, SLC26A11, SLC2A2, SLC30A1, SLC30A8, SLC30A9, SLC31A2, SLC35A5, SLC35D1, SLC35E3, SLC35F1, SLC38A11, SLC38A2, SLC4A4, SLC4A5, SLC52A3, SLC6A11, SLC6A14, SLC6A5, SLC7A2, SLCO5A1, SLFN5, SLIT1, SLITRK2, SMAD5, SMAD6, SMAP1, SMC1A, SMG1, SMIM13, SMIM43, SMLR1, SMNDC1, SMPD3, SMU1, SMURF1, SNAI2, SNAP25, SNAPC1, SNAPIN, SNRNP27, SNRPD1, SNTN, SNX27, SOCS5, SOCS6, SOD2, SORD, SOS1, SOWAHA, SOX11, SOX2, SP1, SP9, SPAG16, SPAG9, SPAST, SPATA12, SPATA13, SPATA6L, SPCS2, SPICE1, SPPL3, SPRED1, SPRTN, SPRY3, SPRY4, SPTLC2, SPTSSA, SPX, SREK1IP1, SRF, SRP9, SRPK1, SRPK2, SRSF11, SRSF12, SRSF3, SS18, SSBP2, SSX2B, SSX2IP, SSX3, ST13, ST3GAL3, ST3GAL6, ST6GAL2, ST6GALNAC3, ST8SIA4, STARD4, STAT4, STAU2, STMN1, STMN2, STON1, STOX2, STRADB, STRN, STRN3, STT3B, STX7, STXBP4, SUB1, SUGT1, SULF2, SULT1B1, SUMO1, SV2B, SVEP1, SWAP70, SYNPR, SYNRG, SYT10, SYT16, SYT4, TACR3, TAF9B, TAGLN2, TAOK3, TAPT1, TAT, TBC1D15, TBCEL, TBCK, TBR1, TCAF1, TCEA1, TCEAL8, TCF12, TCF4, TCFL5, TCP11L2, TECRL, TEDDM1, TEFM, TENM4, TENT4A, TENT5A, TENT5D, TERF1, TEX9, TFAM, TFDP3, TFF2, TFPI, TFPI2, TGFBR3, TGIF1, THAP6, THBS4, THG1L, THOC5, THOC6, THSD7B, THUMPD3, TIFA, TIGIT, TIMM22, TIMMDC1, TK2, TLL2, TLR3, TLR4, TLR5, TM9SF3, TMC7, TMCC1, TMCO1, TMED7, TMED8, TMED9, TMEM123, TMEM132B, TMEM150C, TMEM154, TMEM168, TMEM170A, TMEM170B, TMEM200C, TMEM213, TMEM215, TMEM239, TMEM248, TMEM26, TMEM65, TMEM71, TMEM74, TMEM81, TMEM9B, TMOD3, TMPRSS11A, TMPRSS11E, TMPRSS11F, TMPRSS12, TMX4, TNFAIP8, TNNI3K, TNRC6C, TNS3, TOB1, TOGARAM1, TOGARAM2, TOR1AIP1, TOR1AIP2, TP53TG3, TP53TG3B, TP53TG3C, TP53TG3D, TPCN1, TPH1, TPP1, TPP2, TPR, TPRG1, TPTE, TRAF3IP2, TRAF5, TRAF6, TRAM1, TRAM2, TRAPPC3L, TRDMT1, TRERF1, TRHDE, TRIM13, TRIM22, TRIM24, TRIM5, TRIP13, TRMT1L, TRMT5, TRPC4, TRPM3, TRPV3, TSC22D2, TSLIG2, TSLIG3B, TSPAN12, TSPAN14, TSPAN5, TSPOAP1, TTC13, TTC33, TTC39B, TTC39C, TTC9, TTPAL, TUB, TULP4, TUSC3, TWF1, TXLNG, TXNDC15, TXNDC16, TXNDC17, TXNDC8, TXNL1, UBA5, UBASH3B, UBE2E2, UBE2N, UBP1, UBQLN1, UBXN2A, UBXN4, UBXN7, UCHL1, UEVLD, UFL1, UGT2A1, UGT2A3, UGT8, ULBP2, UROS, USF3, USP1, USP12, USP14, USP22, USP24, USP26, USP33, USP38, USP39, USP47, USP51, USP6NL, UST, UTP25, VAMP7, VHL, VIL1, VMA22, VMP1, VNN1, VPS13B, VPS35, VPS41, VPS4B, VPS54, VSIG1, VSTM2A, VWC2, VWC2L, VXN, WASF3, WASHC4, WDPCP, WDR12, WDR3, WDR35, WDR44, WDR7, WDR75, WEE2, WIF1, WNT5A, WT1, XG, XKR4, XKR7, XPO1, XRCC4, YBX3, YIPF4, YPEL5, YTHDF2, YWHAZ, YY1, ZBED3, ZBTB14, ZBTB21, ZBTB25, ZBTB26, ZBTB38, ZBTB8B, ZC3H12B, ZC3H13, ZC3H6, ZCCHC7, ZDHHC14, ZDHHC20, ZFY, ZIC5, ZMAT1, ZMYM2, ZMYND11, ZMYND8, ZNF100, ZNF101, ZNF117, ZNF136, ZNF143, ZNF154, ZNF169, ZNF180, ZNF181, ZNF19, ZNF207, ZNF217, ZNF24, ZNF254, ZNF257, ZNF28, ZNF292, ZNF300, ZNF302, ZNF320, ZNF345, ZNF347, ZNF354C, ZNF385D, ZNF391, ZNF420, ZNF461, ZNF468, ZNF491, ZNF512, ZNF525, ZNF529, ZNF547, ZNF548, ZNF566, ZNF592, ZNF605, ZNF618, ZNF623, ZNF627, ZNF639, ZNF652, ZNF66, ZNF660, ZNF677, ZNF678, ZNF708, ZNF714, ZNF726, ZNF738, ZNF75A, ZNF772, ZNF773, ZNF780A, ZNF782, ZNF793, ZNF827, ZNF860, ZNF880, ZNF92, ZNG1A, ZNG1B, ZNG1F, ZNHIT6, ZNRF2, ZRANB1, ZRANB2, ZSCAN5B, ZSWIM5, ZXDA
